Paper: PMC12322232
Gene lists read by software from the paper's tables and supplementary files (Rummagene). Names were converted to human gene symbols, whatever the organism studied; row order is not kept.

Column: 41431_2025_Article_1888.nxml-Table_1-HLA_locus; 41431_2025_Article_1888.nxml-Table_2-Locus_Haplotype; 41431_2025_1888_MOESM2_ESM.xlsx-Table_S2-Table_S2_Number_of_unique_second_field_HLA_alleles_in_the_UK_Biobank_African_populations; 41431_2025_1888_MOESM2_ESM.xlsx-Table_S3-Table_S3_Comparisons_of_first_field_HLA_typing_genotypes_in_the_UK_Biobank_African_populations; 41431_2025_1888_MOESM2_ESM.xlsx-Table_S8-Table_S8_Results_of_exact_test_for_deviations_from_HWE_Hardy-Weinberg_equilibrium_test_in_UK_Biobank_African_populations; and 3 more
Genes (8): HLA-A, HLA-B, HLA-C, HLA-DPA1, HLA-DPB1, HLA-DQA1, HLA-DQB1, HLA-DRB1

Column: 41431_2025_1888_MOESM2_ESM.xlsx-Table_S4-Table_S4_Comparisons_of_first_field_HLA_tying_genotypes_in_the_1000G_African_populations; 41431_2025_1888_MOESM2_ESM.xlsx-Table_S5-Table_S5_Comparisons_of_second_field_HLA_tying_genotypes_in_the_1000G_African_populations
Genes (5): HLA-A, HLA-B, HLA-C, HLA-DPA1, HLA-DPB1
